Source: Rummagene, which extracts columns of genes from supplementary tables. Genes are given as human symbols even where the study used another organism, and not in the table's order.

Genes (132): ACTB, ACTG1, ACTN1, ACTN4, AKT1, AKT2, ARPIN, ATG7, AZU1, C3, C3AR1, C5AR1, CAMP, CARD11, CASP1, CAT, CCDC25, CCL2, CCL3, CCL4, CCL5, CD177, CD274, CD44, CEBPB, CFTR, CLEC4E, CLEC6A, CLEC7A, CSF3, CTSC, CTSG, CXCL1, CXCL2, CXCL8, CXCR4, CYBB, DEFA3, DNAJB1, DNASE1, ELANE, ENO1, ENTPD4, F2RL2, F3, FCAR, FCGR2B, FGL2, GPBAR1, GSDMD, H2AX, HIF1A, HMGB1, HRG, IL12A, IL17A, IL1B, IL33, IL33R, IL36RN, IL5, IL6, ILK, IRAK4, IRF1, ITGAM, ITGB1, ITGB2, KCNN3, KLF2, KRT10, LCP1, LDLR, LPAR3, LTF, LYZ, MAPK1, MAPK14, MAPK3, MAPK7, MCOLN3, MFN1, MFN2, MMP9, MNDA, MPO, MTOR, MYD88, MYH9, NFE2L2, NFIL3, NFKBIA, NLRP3, NOX4, OPA1, ORAI1, P2RX1, PADI4, PARVB, PF4, PIK3CA, PKM, PROCR, PRTN3, PTAFR, RIPK1, RIPK3, S100A12, S100A8, S100A9, S1PR2, SELP, SELPLG, SGK1, SIGLEC14, SOCS3, SPP1, SRC, STAT3, SUCNR1, SYK, TICAM1, TIMP1, TKT, TLR2, TLR4, TLR7, TLR8, TLR9, TNF, TNFAIP3, WASL
Column: 12903_2025_6663_MOESM9_ESM.csv--Gene_symbol

Genes (131): ACTB, ACTG1, ACTN1, ACTN4, AKT1, AKT2, ARPIN, ATG7, AZU1, C3, C3AR1, C5AR1, CAMP, CARD11, CASP1, CAT, CCDC25, CCL2, CCL3, CCL4, CCL5, CD177, CD274, CD44, CEBPB, CFTR, CLEC4E, CLEC6A, CLEC7A, CSF3, CTSC, CTSG, CXCL1, CXCL2, CXCL8, CXCR4, CYBB, DEFA3, DNAJB1, ELANE, ENO1, ENTPD4, F2RL2, F3, FCAR, FCGR2B, FGL2, GPBAR1, GSDMD, H2AX, HIF1A, HMGB1, HRG, IL12A, IL17A, IL1B, IL33, IL33R, IL36RN, IL5, IL6, ILK, IRAK4, IRF1, ITGAM, ITGB1, ITGB2, KCNN3, KLF2, KRT10, LCP1, LDLR, LPAR3, LTF, LYZ, MAPK1, MAPK14, MAPK3, MAPK7, MCOLN3, MFN1, MFN2, MMP9, MNDA, MPO, MTOR, MYD88, MYH9, NFE2L2, NFIL3, NFKBIA, NLRP3, NOX4, OPA1, ORAI1, P2RX1, PADI4, PARVB, PF4, PIK3CA, PKM, PROCR, PRTN3, PTAFR, RIPK1, RIPK3, S100A12, S100A8, S100A9, S1PR2, SELP, SELPLG, SGK1, SIGLEC14, SOCS3, SPP1, SRC, STAT3, SUCNR1, SYK, TICAM1, TIMP1, TKT, TLR2, TLR4, TLR7, TLR8, TLR9, TNF, TNFAIP3, WASL
Column: 12903_2025_6663_MOESM9_ESM.csv--Ensembl

Genes (83): ACTB, ACTG1, AKT1, ARPIN, ATG7, C3, C3AR1, C5AR1, CAMP, CAT, CCDC25, CCL4, CCL5, CD177, CD274, CD44, CFTR, CLEC7A, CSF3, CXCL1, CXCL2, CXCR4, CYBB, DNAJB1, DNASE1, F3, FCAR, FCGR2B, GPBAR1, H2AX, HIF1A, IL1B, IL36RN, IL6, ILK, IRAK4, IRF1, ITGAM, ITGB1, ITGB2, KCNN3, KLF2, KRT10, LCP1, LDLR, LPAR3, LYZ, MAPK1, MAPK14, MAPK3, MAPK7, MCOLN3, MFN1, MFN2, MMP9, MNDA, MPO, MTOR, MYD88, NFE2L2, NFKBIA, OPA1, ORAI1, P2RX1, PF4, PIK3CA, PKM, PROCR, RIPK1, RIPK3, S100A12, SELP, SELPLG, SOCS3, SYK, TICAM1, TIMP1, TKT, TLR4, TLR8, TLR9, TNF, WASL
Column: 12903_2025_6663_MOESM10_ESM.csv--Unnamed_0

Paper: PMC12326648
